Paper: PMC13514439
Source: Rummagene, which extracts columns of genes from supplementary tables. Genes are given as human symbols even where the study used another organism, and not in the table's order.

Column: v1.xml-Table_2-Unnamed_0
Genes (5): CD14 CD34 NT5E PTPRC THY1
